Source: Rummagene, which extracts columns of genes from supplementary tables. Genes are given as human symbols even where the study used another organism, and not in the table's order.

Genes (1059): AARS1 AASDH ABCB8 ABCD4 ABHD11 ABHD14A-ACY1 ABHD4 ABHD5 ABI1 ACAA1 ACLY ACSL3 ACSS1 ACTA2 ACTG2 ACTR3 ACY1 ADAM15 ADAM17 ADCK2 ADGRF5 ADGRG1 ADPGK AFMID AFTPH AGFG1 AHSA1 AKAP10 AKAP11 AKIRIN1 AKR1C1 ALDH18A1 ALDH1A3 ALDH3A2 ALG11 ALG9 ALKBH3 ANAPC16 ANGPTL4 ANK3 ANKIB1 ANKRD10 ANKRD11 ANKRD13A ANKRD13D ANKRD6 ANO10 ANO6 ANXA2 ANXA5 AP1G1 AP2M1 APEH APH1A APLP2 APOBEC3D APOL3 APP ARF4 ARFGAP2 ARFGAP3 ARFGEF2 ARFIP2 ARHGAP1 ARHGEF12 ARHGEF7 ARID1B ARIH1 ARIH2 ARL1 ARL14EP ARMCX3 ARPC2 ASCC1 ASCC2 ATE1 ATF2 ATG16L1 ATG3 ATG7 ATP1B3 ATP5MC2 ATP5PB ATP5PD ATP6AP1 ATP6V1B2 ATP7B ATXN2L AXL AZGP1 BARD1 BAZ1A BBOF1 BBS1 BBS2 BCL2L11 BCL2L12 BCL2L13 BCL7B BCR BFAR BIRC6 BMAL1 BOC BRD10 BRD2 BRPF3 BSDC1 BSPRY BTBD1 BTF3 C2CD5 CACNA1D CACUL1 CALU CAP1 CAPN10 CASP4 CASP8 CAST CATSPERB CBFB CBLC CBX4 CCDC14 CCDC24 CCDC66 CCDC85C CCM2 CCN1 CCNC CCNY CCSAP CCT2 CCT3 CCT7 CD200 CD274 CD276 CD302 CD36 CD44 CD81 CD86 CD99L2 CDC123 CDC42 CDC42SE2 CDH3 CDK10 CDK4 CDK5RAP3 CDK7 CDKN3 CEACAM1 CENPN CEP192 CEP20 CEP95 CHI3L2 CHKA CHN1 CIB1 CLASP2 CLEC16A CLIC1 CLK1 CLMN CLPP CLTC CMC2 CMIP CMTM1 CNN1 CNN2 CNN3 CNOT10 CNOT2 CNOT8 COL1A1 COL4A1 COL5A1 COL6A3 COMMD9 COMT COPE COPS3 COPS8 COQ10B COX10 COX5A COX6B1 CPNE1 CREB3L4 CREBRF CREM CRISPLD1 CSAD CSNK1A1 CSNK1D CSRNP1 CSRP1 CTBP1 CTBP2 CTC1 CTDSP2 CTDSPL2 CTNND1 CTTN CUL1 CUL5 CWF19L1 CYLD CYP20A1 CYRIB DAB2 DAP3 DAPK1 DBNL DCAF6 DDA1 DDR1 DDX21 DDX5 DECR1 DENND1A DENND2B DENND4C DENND5A DET1 DGUOK DHRS7B DHX30 DHX40 DHX9 DKC1 DLG1 DLG5 DMKN DMTF1 DMXL1 DNAJA1 DNAJC10 DNALI1 DNM1 DNM1L DPM1 DPY30 DPYD DST DTNB DTX3L DTYMK DUSP12 DVL3 DYNC1LI2 DYNLRB1 ECD ECE1 ECI2 ECPAS EDNRA EEIG1 EGFLAM EGLN1 EI24 EIF2A EIF2AK1 EIF3A EIF3I EIF3L EIF3M EIF4A1 EIF4E3 EIF4G1 EIF4G3 ELF2 ELF5 ELK3 ELN ELOVL1 ELOVL5 ELP2 EMILIN2 EML4 ENAH ENDOV ENO2 ENOSF1 ENTPD6 EPAS1 EPB41L1 EPB41L2 EPCAM EPHA2 EPHB4 EPN1 EPN2 EPS8L1 ERBB2 ERBIN ERCC1 ERMAP ESRP2 ESYT2 ETF1 ETS1 ETV6 EVA1C EXOC7 EXT2 EZR FAM114A1 FAM177A1 FAM184A FANCL FARP1 FARP2 FASTKD4 FBLN2 FBXL13 FBXO3 FBXO4 FCHSD1 FGD4 FGFR1 FGFR2 FKBP4 FLCN FLOT1 FLYWCH1 FNDC3A FNDC3B FOXJ2 FOXK2 FOXN2 FRMD4A FUCA2 FURIN FUS FXR1 FYN GABBR1 GABPA GADD45B GALNT7 GANAB GAPVD1 GASK1B GATAD2A GCC2 GCDH GCOM1 GGA1 GLS GMPPB GNB1 GNL1 GNL2 GOLGA5 GOLGB1 GON4L GOSR2 GPD2 GRAMD1A GRB10 GRIP1 GRIPAP1 GSN GSR GSTK1 GTPBP10 GUK1 GYG2 GYS1 HACD3 HACL1 HAPLN3 HAT1 HBP1 HBS1L HCLS1 HDAC7 HDAC8 HEATR5A HEATR5B HERPUD1 HEXA HFE HIF1A HIRA HLA-B HLA-C HLA-E HLCS HMOX1 HNRNPA2B1 HNRNPC HNRNPD HNRNPH1 HP1BP3 HPS5 HSF4 HSP90AB1 HUWE1 IBTK ICE2 IDH3A IDH3B IDH3G IFNAR2-IL10RB IFRD1 IFT122 IFT57 IL17RC IL1R1 IL32 IL33 IL6ST ILF2 ILF3 IMMP1L IMMT IMPDH2 INTS15 INTS3 INTS6 IPO7 IRAK1 IRF1 IRF3 IRF7 IST1 ISYNA1 ITGA6 ITGB5 ITGB6 ITPKC ITPRID2 IVNS1ABP JHY JMJD1C JPT2 JTB JUP KCTD20 KCTD3 KDM6A KDSR KIAA0319L KIAA1191 KIAA1217 KIF16B KLHL21 KLHL29 KMT2E KMT5A KPNA1 KRAS KRIT1 KRT7 KRT80 KTN1 KXD1 LAMA3 LAMA4 LAMC2 LARP4 LARS1 LDHA LDLR LGALSL LGMN LIMK2 LINS1 LMO7 LPCAT3 LSM14A LSM2 LSR LTAP1 LUC7L LYRM1 LYST MACF1 MAEA MAP1LC3B MAP2K3 MAP4K5 MAPKAPK2 MARCHF6 MARCHF7 MARK3 MAST2 MATR3 MBD1 MBD6 MBTPS1 MCCC1 MCUB MDC1 MDM2 ME3 MED13 MED15 MED16 MEF2D METTL9 MFF MFSD8 MGLL MGME1 MICU1 MIDN MINDY1 MIOS MKLN1 MKRN1 MLF1 MLH1 MLPH MMRN2 MOB1A MOK MORF4L2 MPC1 MPRIP MPV17 MRM3 MRPL3 MRPL48 MRPL9 MRPS30 MRRF MRTO4 MSH6 MTA3 MTDH MTFR1L MTG2 MUC1 MYB MYH14 MYH9 MYL6 MYL9 MYO5C MYO9B NACA NAMPT NAP1L1 NAP1L4 NASP NBPF1 NBR1 NCKAP1 NCOA1 NCOR2 NDE1 NDEL1 NDUFA10 NDUFA13 NEDD1 NEDD4L NET1 NFIB NFIX NFKBIA NFKBIE NFS1 NGLY1 NHERF1 NHSL3 NIPA2 NIPBL NISCH NKAPD1 NME2 NNMT NOP53 NOP56 NOTCH3 NPEPPS NPHP3 NR1D2 NR4A1 NRP1 NSUN2 NT5C2 NT5C3B NTN4 NUCB2 NUMA1 NUMB NUP188 NUP98 OBSL1 ODF2 OGDH OGFOD3 OLFML2A OPTN ORC4 OSBPL1A OSBPL9 PACSIN2 PAFAH1B1 PAK1 PALLD PALM2AKAP2 PAPOLA PARP14 PARP6 PCED1A PCIF1 PCM1 PDE4DIP PDE8A PDGFRA PDS5A PDS5B PEAK1 PFDN2 PFDN6 PGAP3 PGD PGR PHB2 PHF1 PHF12 PHF20 PHF3 PHKB PHTF2 PI4KB PICALM PICK1 PIGG PIGT PIK3CB PILRB PKDCC PKIG PKP3 PKP4 PLA2G4A PLAAT3 PLAGL1 PLAT PLAUR PLD3 PLEKHA6 PLEKHH3 PLEKHM2 PLEKHS1 PLTP PLXDC1 PMEPA1 PMF1 PNPO POLB POLG POLK POLL POLR2E POLR2G POLR2H POMT1 PPARD PPFIA1 PPHLN1 PPP1CB PPP1R12A PPP1R2 PPP1R8 PPP2R2A PPP2R3C PPP2R5C PPP4C PPP4R3A PPP6R3 PRDX5 PRKAG1 PRKD2 PRKD3 PRKRA PRMT7 PRPF6 PRRC2C PRUNE1 PSD4 PSMA4 PSMB6 PSMD1 PSMD4 PSME3 PSME4 PSMF1 PTGES3 PTK2 PTMA PTP4A2 PTPN12 PTPN13 PTTG1IP PUM2 PUS7 PXN QARS1 QRICH2 QSOX1 RAB10 RAB11A RAB18 RAB1A RAB6A RAB8A RABGEF1 RABGGTB RAC1 RALB RALGAPB RALGDS RALY RANBP3 RANGAP1 RAP1B RAP1GDS1 RASIP1 RBBP7 RBBP8 RBFOX2 RBM3 RBM39 RBM5 RC3H2 RCL1 RCOR3 RELA RELT RFFL RHOT1 RIC8B RILPL2 RIPK1 RMND5B RNF10 RNF138 RNF14 RNF144B RNF19A RNF19B RNF213 RNF43 RNPEP ROBO3 RPL13A RPL23 RPL30 RPL36 RPLP0 RPN2 RPS11 RPS12 RPS13 RPS15A RPS3 RPS5 RPS6KB1 RPS9 RRBP1 RREB1 RRM2B RTF1 RTN4 RWDD3 SAE1 SAMD4B SAP30BP SARS1 SBNO2 SCAF8 SCMH1 SCN2A SCP2 SDHA SEC14L2 SEC23B SEC24B SEC24C SEMA4A SEMA6D SENP2 SENP6 SENP7 SEPTIN2 SERGEF SERPINA1 SERPINA3 SERPINB9 SERPINE1 SERPING1 SESN1 SESTD1 SH3BP5 SH3GL1 SH3YL1 SHC1 SHLD2 SHOC2 SHROOM3 SIGIRR SIPA1L1 SIRT5 SLC17A5 SLC1A3 SLC25A3 SLC25A30 SLC25A39 SLC2A1 SLC30A6 SLC33A1 SLC35A1 SLC35A3 SLC35H1 SLC37A3 SLC38A9 SLC39A14 SLC39A9 SLC43A3 SLC50A1 SLC6A6 SLC6A8 SLC7A6 SLC7A8 SLC9D1 SLMAP SMARCC1 SMC4 SMG6 SMIM7 SMPD4 SNAP23 SNAPC3 SNCAIP SNRPD3 SNX1 SOD1 SPAG8 SPATS2L SPDEF SPG21 SPIDR SPIN1 SPINT2 SPP1 SPRED2 SRF SRP72 SRPK1 SRSF11 SSB ST6GALNAC6 ST7L STAG1 STARD10 STAU1 STAU2 STING1 STT3B STX16 STX4 STXBP3 STYXL1 SUMF2 SUN1 SYT7 TAB2 TACC1 TACC3 TAF2 TAF4B TAGLN TAGLN2 TANC1 TANGO2 TAOK1 TARBP1 TARS1 TARS2 TASOR2 TBC1D1 TBC1D15 TBC1D22A TBC1D8 TBL1XR1 TC2N TCAIM TCF7L2 TCFL5 TCOF1 TCP1 TCTN3 TENT2 TERF2 TESK1 TEX264 TFAP2B TFB2M TFRC TGM2 THADA TLCD3A TLE3 TLE4 TLK1 TM7SF2 TMBIM6 TMC5 TMCC1 TMEM106C TMEM116 TMEM134 TMEM14B TMEM14C TMEM25 TMEM39A TMEM59 TMEM71 TMTC1 TMX2 TNC TNFAIP2 TNFRSF10A TNFRSF1A TNFRSF25 TNFSF12-TNFSF13 TNRC6B TNS1 TNXB TOM1L1 TOM1L2 TPD52L2 TPM1 TPM4 TRA2B TRAPPC4 TRIM14 TRIM16 TRIM24 TRIM5 TRIO TRIOBP TRIP10 TRIP12 TSC1 TSC22D4 TSG101 TSPAN14 TSPAN3 TSPAN4 TTC14 TTC21A TTC4 TTC6 TTC8 TTLL3 TXLNA TXLNG TXNDC11 TXNDC5 TXNRD1 TYW1 U2AF2 UACA UAP1 UBA2 UBAP2 UBE2G1 UBE2K UBE2Q2 UBE4A UBN1 UBR1 UBXN4 UCK2 UGDH UQCC2 UROS USP10 USP11 USP25 USP3 USP37 USP39 USP4 USP43 USP53 USPL1 UTP4 UXT VASP VEZT VMP1 VPS13B VPS26A VPS28 VPS37B VPS4B VTCN1 WAPL WDR26 WDR33 WDR41 WIPF2 WNK1 WRAP73 WWC1 XPNPEP1 XPO1 XPO6 XRCC6 XRN2 XRRA1 YIPF2 YIPF3 YIPF4 YME1L1 YTHDF2 YWHAE YY1AP1 ZBP1 ZBTB10 ZBTB35 ZBTB38 ZC3H14 ZC3HAV1 ZCCHC8 ZFAND2A ZFAND3 ZFAND5 ZFYVE27 ZMYM5 ZMYND11 ZNF263 ZNF331 ZNF346 ZNF385A ZNF385D ZNF532 ZNF562 ZNF655 ZNF875 ZNG1A ZSCAN18 ZSWIM4 ZSWIM6 ZYG11A ZYX
Column: srep01689-s2.xls-S35c_MXE_MATS-GeneID; srep01689-s2.xls-S35c_MXE_MATS-geneSymbol
Caption: Supplementary InformationSupplementary Files

Genes (1377): A2M AAAS AACS AAMP AASS ABCB8 ABCC10 ABCC3 ABCC5 ABCD4 ABCF3 ABCG1 ABHD11 ABHD14B ABHD16A ABL2 ABTB1 ACAA1 ACAD10 ACAD11 ACAD8 ACAD9 ACBD4 ACCS ACP2 ACTB ACTR1B ACTR3 ADA ADAM32 ADAM33 ADAMTS1 ADAMTSL1 ADARB1 ADCY3 ADCY4 ADCY6 ADD1 ADGRD1 ADGRL4 ADHFE1 ADM AEBP2 AFAP1L2 AFTPH AGER AKNA AKR1B1 AKR1C1 AKR1C2 AKT1 AKT2 ALAD ALDH3B1 ALKBH2 ALPK1 ALS2CL AMBRA1 AMDHD2 AMT AMZ2 ANAPC5 ANKHD1-EIF4EBP3 ANKRD13D ANKRD28 ANKRD52 ANKRD54 ANKZF1 ANO9 ANXA6 AP1G2 AP5Z1 APBB1 APEX1 APOL3 AQR ARAP1 ARAP3 ARF5 ARFGAP1 ARFGEF1 ARFIP2 ARHGAP26 ARHGAP27 ARHGAP4 ARHGAP9 ARHGEF16 ARHGEF4 ARHGEF40 ARID5A ARL2 ARL6IP4 ARMCX4 ARMCX6 ARPC3 ARRDC1 ARSA ASTE1 ASXL1 ATAT1 ATF3 ATF4 ATG13 ATG16L1 ATG16L2 ATG4B ATG9A ATP13A1 ATP5F1D ATP5MC1 ATP6V0B ATR ATRX ATXN2L ATXN7L2 AUP1 AXIN1 AZIN2 B4GALNT3 B4GALNT4 B4GALT3 B9D1 BAP1 BAX BAZ2A BBS1 BCKDHB BCKDK BCL2L11 BCL3 BCS1L BDH2 BECN1 BHLHE40 BMAL1 BOC BRAT1 BRD1 BRD2 BRF1 BRMS1 BRPF1 BTBD3 BTF3 BTN3A2 BTN3A3 BUD23 C1QTNF6 C2CD2L C6orf136 C8orf58 CACNB3 CAD CALCOCO1 CANT1 CAPN1 CAPN2 CAPRIN2 CARD19 CARD8 CARD9 CARS1 CARS2 CASC3 CASP2 CASP4 CBLB CBS CC2D1B CCDC136 CCDC14 CCDC157 CCDC183 CCDC24 CCDC28B CCDC74A CCDC88B CCDC90B CCDC9B CCHCR1 CCNK CCNL2 CCS CCT8 CD151 CD164L2 CD36 CD3E CD46 CD55 CDC16 CDC23 CDC42SE1 CDCA7 CDIN1 CDIPT CDK10 CDK11A CDK16 CDK18 CDK2 CDK20 CDK5RAP1 CEACAM19 CELF2 CENPT CEP170 CEP192 CEP350 CERS2 CERS4 CFAP119 CFAP157 CFAP298 CFAP410 CFAP69 CFAP70 CFB CFH CHCHD7 CHD2 CHD6 CHKB CHORDC1 CHRD CHTF18 CHTOP CIAO1 CIMAP3 CIZ1 CLEC16A CLEC7A CLIC3 CLK1 CLK4 CLMN CLPTM1L CLU CMYA5 CNBP CNNM3 CNOT3 CNST COASY COG2 COG4 COL17A1 COL1A2 COL7A1 COL9A3 COP1 COPG1 COPS3 COPS5 COPS6 COQ10A COQ6 COQ8A CPNE1 CPNE3 CPSF1 CPSF7 CPT1B CRACR2B CRBN CREB3 CREB3L4 CREBRF CREBZF CRELD1 CRIP1 CRIP2 CRTC2 CSF3 CSF3R CSRP1 CSTF2 CSTPP1 CTPS1 CTSF CUL9 CUTA CWC15 CXorf38 CYB5R1 CYP27B1 CYP4F12 CYP4V2 CYTH2 CYTH4 DALRD3 DBNL DCAF11 DCAF13 DCTN1 DCTN2 DCTN3 DDAH2 DDIT3 DDR1 DDX11 DDX17 DDX18 DDX23 DDX24 DDX27 DDX39B DDX41 DDX46 DDX47 DDX51 DDX55 DENND4B DENND5A DENND6B DERL3 DFFB DGAT1 DGCR2 DGCR8 DGKA DGKZ DHRS1 DHRS13 DHRS2 DHRS4L2 DLG1 DLG3 DMKN DNAH1 DNAH10 DNAJB12 DNAJB2 DNAJC11 DNAJC2 DNAJC4 DNHD1 DOCK8 DPAGT1 DPF2 DPH7 DPP7 DRAP1 DRC3 DRG2 DTX3 DUSP28 DVL3 DXO DYNC1LI1 DYNLL1 DZIP3 ECHDC2 ECI2 ECM1 EED EEF1A1 EEIG1 EFCAB7 EFEMP2 EFHC1 EFNA1 EGFL8 EIF1 EIF2B4 EIF2B5 EIF3B EIF3D EIF3M EIF4A2 EIF4G1 EIF4G2 EIF6 ELAC2 ELF3 ELMO2 ELMOD3 ELOVL1 ELP5 EMD EMG1 EML3 ENDOV ENO2 ENPP2 EOGT EPB41L2 EPC1 EPN3 EPS8L1 EPS8L2 EPSTI1 ERBB3 ERCC3 ERI1 ERICH1 ESPL1 ESYT1 EWSR1 EXOC3 EXOC7 EXOSC2 EXOSC8 EXOSC9 F12 FAABTP FAAH FADS3 FAF2 FAH FAHD2A FAHD2B FAM135A FAM241B FANK1 FASTK FBXL6 FBXO7 FBXO9 FBXW5 FCGR2B FCHSD1 FCSK FES FGD2 FGD3 FGFR1 FHIP2B FLAD1 FLII FLNA FLOT1 FMO1 FN1 FNBP1L FSAF1 FTH1 FTSJ1 FXR1 FXYD3 FYCO1 GAA GABARAPL1 GAK GALE GALT GAPDH GAREM2 GBA2 GBGT1 GBP1 GCA GDPD3 GFUS GIGYF1 GLG1 GLYCTK GMPPA GMPR2 GNB2 GNL3 GNPTG GOLGA2 GORASP1 GPAA1 GPAT2 GPATCH2L GPATCH4 GPC1 GPS1 GRB7 GRHL1 GRINA GRIP2 GRK2 GSAP GSDMD GSS GSTK1 GSTZ1 GTF2H2 GTF2H4 GTPBP2 GTPBP3 GTPBP4 GUCY1A1 GUK1 H2AZ1 HAAO HACL2 HAT1 HAUS7 HAX1 HCFC1R1 HDAC1 HDAC10 HDAC3 HDAC6 HDAC7 HDLBP HECTD3 HELZ2 HEMK1 HERPUD2 HEXD HFE HID1 HIP1R HK1 HLA-A HLA-C HLA-DMA HLA-DOB HLA-F HMBS HMG20B HMGN1 HMGN2 HNRNPC HNRNPH1 HNRNPH3 HNRNPM HPN HPS4 HS2ST1 HSF4 HSH2D HSPA9 HSPG2 HTRA2 HTT HYI HYOU1 IBTK ICOSLG IDH3A IDH3B IDH3G IDI1 IFFO1 IFI16 IFI44 IFRD2 IFT172 IFT27 IFT43 IFT80 IK IL11RA IL17RB IL17RC IL32 ILF2 ILK ILKAP IMP4 IMPDH2 ING4 INPP5J INTS11 INTS3 INTS6 INTS6L INVS IPO4 IRAG2 IRF7 IRF9 ISCU ITFG2 ITGA3 ITGA5 ITGA7 ITGB1BP1 ITK ITPRID2 ITSN2 IZUMO4 JAML JMJD7-PLA2G4B JTB JUP KANK1 KAT6B KAZN KCNC4 KDM2B KDM3A KDM3B KDM5C KIAA1217 KIAA1671 KIZ KLC2 KLF4 KLF6 KLF8 KLHDC2 KLHL21 KLHL35 KLK5 KLRD1 KLRK1 KMT2C KRI1 KRIT1 KRT15 KRT18 KRT5 KRT8 KRT80 KRTCAP2 KTN1 L3MBTL2 LAMA4 LAMB2 LARGE2 LARP1B LDLRAP1 LEMD2 LEMD3 LIG3 LIMS2 LLGL1 LMF2 LMLN LMNA LMNTD2 LRCH4 LRRC41 LRRC51 LST1 LTA4H LTC4S LUC7L LYPLA2 LZTR1 MACF1 MAEA MAF1 MAGED1 MAGED2 MAGOHB MAMDC4 MAN2A2 MAN2B1 MANBA MANSC1 MAP1LC3A MAP2K2 MAP3K1 MAP3K12 MAP3K7 MAP4K2 MAP7D1 MAPK3 MAPKBP1 MARCHF6 MARF1 MARS1 MAT2A MAT2B MATR3 MBD3 MBD6 MBTD1 MCAM MCM3AP MCM7 MCOLN1 MCRIP1 MCRS1 MDGA1 MDK MDP1 MECR MED13L MED23 METTL17 METTL25B METTL2B METTL3 MFF MFN1 MFSD2A MGAT4B MIB2 MICAL1 MICALL2 MIIP MITD1 MKRN1 MLF2 MLST8 MLXIP MMS19 MMS22L MOB2 MOK MORF4L1 MOSPD3 MOV10 MPDZ MRPL20 MRPL52 MRPL55 MRPS18A MS4A6A MST1 MSTO1 MT1E MTA1 MTA2 MTCH1 MTG1 MTMR11 MTUS1 MTX1 MUS81 MUTYH MXRA8 MYD88 MYL6 MYL6B MYO1G NAA10 NAA25 NAA40 NACA NADSYN1 NAGA NAGK NBEAL2 NCAPD2 NCF4 NCKAP5L NCKIPSD NCOR2 NDRG2 NDUFA10 NDUFAF7 NDUFB10 NDUFS2 NDUFS3 NDUFS7 NDUFV1 NECAB3 NECAP1 NECAP2 NEK9 NELFCD NELFE NF1 NFATC4 NFKBIA NFKBIB NFKBIZ NGDN NICN1 NID2 NISCH NIT1 NIT2 NKIRAS2 NKTR NLK NLRC5 NME4 NMRK1 NMT2 NOC3L NONO NOP16 NOP2 NOTCH4 NPAS2 NPEPPS NPHP1 NPHP3 NPHP4 NPR2 NPRL2 NR1H3 NR2C1 NR2C2 NRBP2 NSD1 NSUN5 NT5C3B NUCB1 NUCLEOLIN NUDT22 NUDT8 NUMA1 NUP54 NUP85 NXF1 OBSL1 OCIAD2 OGFOD2 OGT OPLAH ORC2 ORMDL1 OS9 OTUB1 OTUD5 OVGP1 OXA1L OXSM P2RX4 P3H1 P4HTM PA2G4 PABPC1 PABPC4 PACS2 PAN2 PAPOLG PAQR6 PARP1 PAXX PCBP4 PCCB PCDHA13 PCID2 PCIF1 PCNX2 PCSK7 PCYT1A PDCD6 PDE1B PDE4DIP PDHB PDZD11 PEX1 PFDN5 PFKL PFKM PGAP1 PGGHG PHB2 PHF1 PHF20L1 PHF6 PHF7 PHF8 PHIP PHLDB1 PHRF1 PHYHD1 PI4KA PIAS3 PICK1 PIDD1 PIEZO1 PIGO PIGQ PIK3CD PILRB PINK1 PIP4P1 PISD PITPNM1 PKD1 PLAGL1 PLCD1 PLCD4 PLEKHA1 PLEKHG3 PLEKHH2 PLK2 PLK3 PLPBP PLSCR1 PLXNB1 PLXNB3 PML PMM1 PNISR PNP PNPLA2 PNPLA7 PNPT1 PODXL POFUT2 POGZ POLK POLM POLR1C POLR2G POLR3C POLR3GL POMT1 POMT2 POP5 POR PORCN PPFIBP2 PPIE PPIL2 PPM1M PPME1 PPOX PPP1R16A PPP1R35 PPP1R7 PPP2R1B PPP2R2A PPP5C PQBP1 PRC1 PREB PREX1 PRKD2 PRMT2 PRMT5 PRODH PRP4K PRPF39 PRPF40B PRRC2A PRRG2 PRX PSD4 PSMA1 PSMB4 PSMB8 PSMB9 PSMD11 PSMD13 PSMD4 PSME1 PSME2 PSRC1 PTCD3 PTGES2 PTGR2 PTGS2 PTK7 PTMA PTP4A3 PTPN18 PTPN21 PTPN6 PTTG1 PWP2 PXDN QARS1 QKI QTRT1 RAB11FIP1 RAB24 RAB3IP RABGGTA RABGGTB RABL6 RACK1 RAD52 RAD54L2 RAD9A RAI2 RALGDS RAN RANGRF RAP1GAP RAPGEF3 RASL10A RASSF4 RASSF7 RBBP7 RBCK1 RBM25 RBM3 RBM33 RBM39 RBM45 RBM5 RBM6 RCCD1 RCHY1 REC8 RELA RELL2 RELT REPS1 RETREG2 REV1 RGL2 RGP1 RGS1 RGS2 RGS4 RHBDF1 RHBDF2 RHPN1 RIOK1 RMND5B RMP64 RNF123 RNF181 RNF207 RNF213 RNF214 RNF215 RNF220 RNF40 RNF44 RNH1 RNPEPL1 ROBO3 RPGR RPL10 RPL10A RPL12 RPL13 RPL13A RPL18 RPL23 RPL28 RPL3 RPL37A RPL7A RPL9 RPLP0 RPLP1 RPP21 RPP30 RPS18 RPS2 RPS20 RPS21 RPS27 RPS28 RPS3 RPS4X RPS6KB1 RPS6KB2 RPS6KC1 RPS9 RREB1 RRP12 RRP8 RSRC2 RSRP1 RUFY1 RUSC1 RWDD2B S100A13 SAMD4A SBF1 SCARB1 SCRN2 SDC3 SDK1 SEC14L2 SEC24C SELENBP1 SELENOS SEMA3B SEPTIN3 SEPTIN7 SETD4 SETD5 SETD6 SETDB1 SETMAR SF1 SF3B1 SFI1 SFT2D1 SGK1 SGSM3 SH2D3A SH3BP2 SH3TC1 SHE SHISA5 SHMT2 SHROOM4 SKIC2 SKIL SLAIN2 SLC12A9 SLC17A9 SLC20A1 SLC22A5 SLC25A14 SLC25A3 SLC25A37 SLC26A6 SLC29A1 SLC2A3 SLC33A2 SLC35B1 SLC35H1 SLC37A4 SLC39A9 SLC41A3 SLC5A6 SLC75A1 SLC7A6 SLCO1A2 SMARCC2 SMARCD3 SMARCE1 SMOX SMPD4 SMTN SMYD2 SNRPA1 SNRPE SNX15 SNX16 SNX17 SOCS2 SORBS3 SP140L SPAG4 SPATA20 SPATA7 SPEF2 SPNS1 SPRYD3 SPTAN1 SRA1 SREBF1 SREK1 SRP14 SRRM1 SRSF5 SRSF7 SSB SSH3 SSR2 SSRP1 SSX2IP ST3GAL1 STAB1 STAG3 STARD3 STARD3NL STAT2 STAT5B STAT6 STEAP2 STING1 STK16 STK32C STK40 STX18 STX4 SULF2 SUN1 SUN2 SUPT7L SYNE1 SYNM SYT8 SYTL1 SYVN1 SZT2 TAB3 TAF1C TAF1D TAFAZZIN TAMM41 TANC1 TAP1 TASOR2 TBC1D20 TBC1D25 TBK1 TCAIM TCEA2 TCEAL4 TCF3 TCF7 TCIRG1 TCOF1 TDG TELO2 TFAP2A TFPI TGFBI TGOLN2 THADA THAP7 THBS1 THBS3 THUMPD1 TIAL1 TIMM10B TINAGL1 TINF2 TJAP1 TKFC TLE2 TLN2 TM4SF1 TM7SF2 TMEM107 TMEM116 TMEM120A TMEM138 TMEM147 TMEM150A TMEM175 TMEM184A TMEM205 TMEM218 TMEM222 TMEM234 TMEM25 TMEM33 TMEM41B TMEM79 TMEM91 TMUB2 TMX2 TNFAIP2 TNFRSF10B TNFRSF14 TNFRSF25 TNFRSF4 TNNT2 TNRC6A TNS1 TNS2 TOMM40 TONSL TOP3B TOX4 TPCN1 TPM1 TPM2 TPM3 TPP1 TPRN TPT1 TRA2A TRABD TRAF4 TRAPPC13 TRAPPC6B TREX1 TRIM22 TRIM27 TRIM33 TRIM45 TRIM69 TRMT112 TRMT13 TRMU TRNAU1AP TRO TROAP TRPM7 TRPT1 TRPV6 TSEN2 TSLIG2 TSPAN1 TSPAN17 TSPAN31 TSSC4 TSTD1 TTC14 TTC19 TTC3 TTC31 TTC5 TTC8 TTLL3 TUBA4A TUBGCP6 TXNRD2 U2AF1 UAP1L1 UBC UBE2D3 UBE2Q1 UBE2V1 UBR5 UBXN1 UBXN11 UBXN4 UCKL1 UGP2 UNC119 UNC45A UNC50 UQCRQ UROD USP11 USP15 USP16 USP20 USP34 USP39 USP42 VARS1 VARS2 VCP VILL VIM VPS13B VPS13D VPS16 VPS26C VPS28 VPS37A VPS51 VPS52 WAC WBP1 WDFY4 WDR11 WDR19 WDR45 WDR46 WDR55 WDR6 WDR70 WDR73 WDR74 WDR81 WDR83 WDR90 WDTC1 WHR1 WRAP53 WRAP73 XPNPEP1 XPOT YBX3 YDJC YPEL4 ZBED11 ZBTB21 ZBTB35 ZC3H14 ZCCHC8 ZDHHC13 ZDHHC4 ZFAND1 ZFAND2B ZFC3H1 ZFPL1 ZFYVE19 ZFYVE26 ZGPAT ZKSCAN3 ZMIZ2 ZMYM2 ZMYM5 ZNF10 ZNF181 ZNF232 ZNF3 ZNF419 ZNF438 ZNF446 ZNF577 ZNF655 ZNF662 ZNF691 ZNF692 ZNF7 ZNF711 ZNF76 ZSCAN25 ZSWIM7 ZSWIM8 ZWINT ZYX ZZZ3
Column: srep01689-s2.xls-S35d_RI_MATS-GeneID; srep01689-s2.xls-S35d_RI_MATS-geneSymbol; srep01689-s2.xls-S38d-3_Exclusion_in_Normal-GeneID; srep01689-s2.xls-S38d-3_Exclusion_in_Normal-geneSymbol
Caption: Supplementary InformationSupplementary Files

Genes (1853): ABCA8 ABCB9 ABCE1 ABHD11 ABHD14B ABHD17A ABI1 ABL2 ACAP2 ACCS ACER3 ACIN1 ACLY ACSF2 ACTG2 ACTN4 ACTR2 ACVR1B ADAM10 ADAM9 ADAMTS9 ADARB1 ADCY3 ADGRG1 ADGRL2 ADH5 ADNP ADRM1 AFDN AFMID AFTPH AGAP3 AGPAT3 AGTRAP AHCTF1 AHCYL1 AHI1 AHSA1 AIG1 AK2 AKAP1 AKAP13 AKAP9 AKR1A1 ALDOA ALG11 ALG2 ALG9 ALKBH2 ALKBH3 ALPK1 ALS2 AMD1 AMMECR1L AMPD2 ANAPC10 ANK2 ANK3 ANKLE2 ANKMY1 ANKRD10 ANKRD11 ANKRD13A ANKRD17 ANKRD28 ANKRD46 ANO6 ANP32B ANXA11 ANXA2 ANXA5 ANXA6 AOPEP AP1G1 AP2A2 AP3D1 AP3M1 AP3S1 AP5M1 APAF1 APBB2 APCDD1L API5 APIP APOBEC3D APOL1 APOL2 APOL3 AR AREL1 ARF4 ARFGAP1 ARHGAP27 ARHGAP42 ARHGEF11 ARHGEF3 ARHGEF7 ARHGEF9 ARID1B ARID4A ARID4B ARID5B ARIH1 ARIH2 ARK2N ARL13B ARL5A ARMC10 ARMC6 ARNT ARPC1A ARPC2 ARPC4 ASAP1 ASNS ASPH ASPSCR1 ASTE1 ASXL1 ATAD2 ATAD2B ATF2 ATF3 ATF7IP ATG12 ATG16L2 ATG7 ATP11B ATP11C ATP13A3 ATP1B3 ATP2B1 ATP2C1 ATP5F1C ATP5MK ATP5PB ATP6V0B ATP6V1H ATP9A ATP9B ATPAF2 ATR ATXN2 ATXN2L AUTS2 AXL AZIN1 B3GALNT2 B4GALT3 B4GALT4 BANP BAZ1A BAZ2B BBIP1 BBOF1 BBS1 BBS9 BCAR1 BCAS4 BCAT2 BCL11A BCL2L11 BCLAF1 BCOR BCS1L BID BIRC3 BLOC1S6 BLTP2 BMAL1 BOC BOD1L1 BOLA3 BPGM BPHL BPTF BRD10 BRD9 BROX BRPF3 BSDC1 BTBD10 BTBD3 BTBD9 BTN2A1 BZW1 C19orf12 C1orf174 C1orf52 C2CD5 C5orf24 C6orf136 CA2 CALCRL CALD1 CALU CAMK1 CAMK2D CAMLG CANX CAPN10 CAPRIN2 CAPZB CARD8 CARMIL1 CARS1 CARS2 CASK CASP3 CAST CBFA2T2 CBLB CBR4 CBX4 CBY1 CCDC122 CCDC14 CCDC50 CCDC57 CCDC66 CCDC82 CCDC88C CCDC91 CCDC92 CCM2 CCNB1IP1 CCNC CCND3 CCNL1 CCNL2 CCNT2 CCT2 CCT4 CD151 CD36 CD44 CD47 CD53 CD55 CD63 CD74 CD79B CD81 CD82 CD99L2 CDC42 CDC42BPA CDC42EP1 CDC42SE2 CDCA7 CDH1 CDH11 CDK10 CDK12 CDK16 CDK2 CDK5RAP1 CDK5RAP2 CDK8 CDS1 CDS2 CDYL CEACAM1 CELF1 CENATAC CENPC CEP164 CEP170 CEP57 CEP63 CEP68 CEP83 CEP95 CERCAM CERS4 CERS5 CERT1 CFAP69 CFLAR CHCHD6 CHCHD7 CHD2 CHD4 CHD6 CHD8 CHKA CHKB CHMP2B CHP1 CHPF2 CHPT1 CHTF8 CHTOP CIDEB CISH CKMT2 CLASP1 CLCC1 CLDN12 CLDND1 CLEC2D CLIC1 CLK4 CLMN CLPX CLSTN1 CMC2 CMTM7 CNIH1 CNOT2 CNOT7 CNOT8 CNOT9 COA1 COA4 COA8 COASY COG2 COG4 COL12A1 COL1A1 COL1A2 COL3A1 COL6A3 COL9A2 COPE COPS5 COPS7B COX17 COX20 COX7C CPAP CPEB2 CPNE1 CPSF4 CPSF6 CRAT CREBBP CREBZF CRELD1 CRELD2 CRIM1 CRIP2 CRTAP CRYZL1 CS CSAD CSF2RB CSNK1A1 CSNK1D CSNK1E CSRP1 CSRP2 CSTPP1 CTBP1 CTBP2 CTBS CTDSP2 CTDSPL CTDSPL2 CTNNA1 CTNND1 CTSB CTTN CUL2 CUL3 CXXC5 CYB561A3 CYCS CYLD CYRIA CYRIB CYTH3 CYTIP CYYR1 D2HGDH DAP3 DAZAP1 DAZAP2 DBR1 DCAF16 DCAF6 DCAF8 DCN DCTD DCUN1D4 DCUN1D5 DDR1 DDX11 DDX39B DDX3X DDX42 DDX46 DDX6 DECR1 DECR2 DEDD2 DENND10 DENND3 DENND4A DENND4C DENND5A DESI2 DGCR2 DGKA DGKH DGLUCY DGUOK DHRS4L2 DHRS7B DHX9 DIPK2A DLG1 DLG3 DLST DMTF1 DNAJA1 DNAJB14 DNAJB6 DNAJC17 DNAJC24 DNAJC5 DNM1L DOCK8 DOCK9 DPH5 DPP4 DPP8 DPY30 DRAM2 DST DSTN DTNA DTWD1 DTYMK DUSP10 DYM DYRK1A DYRK3 EAF2 EBAG9 EBPL ECHDC1 ECHDC2 ECPAS EDEM1 EDRF1 EEA1 EEF1A1 EEF1AKMT2 EEF1D EEIG1 EFCAB11 EFCAB14 EFEMP1 EFHD2 EFNA1 EFR3A EFS EGLN1 EGLN3 EHBP1L1 EHF EIF1 EIF2S3 EIF3E EIF3H EIF3I EIF3K EIF3M EIF4A1 EIF4A2 EIF4B EIF4G1 EIF4G2 EIF4G3 EIF5 EIPR1 ELK3 ELL2 ELMOD3 ELP2 ELP6 EMP1 ENAH ENO1 ENOSF1 ENPP2 ENTPD1 ENTPD6 ENTREP1 ENY2 EPB41L1 EPB41L2 EPM2A EPN1 EPN2 EPS8 ERBIN ERCC1 ERCC6L2 ERCC8 ERF ERP29 ESAM ESM1 ESRP1 ESYT2 ETFA ETFRF1 ETHE1 ETS2 ETV3 ETV6 EVA1C EVC EVL EWSR1 EXD2 EXOC3 EXOC7 EXOSC1 EXOSC3 EXTL2 EYA3 EZH2 EZR F3 FAAP20 FAF1 FAM107B FAM114A2 FAM193B FAM204A FAM20A FAM221A FAM53B FAM91A1 FAP FASTKD4 FBH1 FBLN2 FBRS FBXL3 FBXO3 FBXO33 FBXO38 FBXO44 FBXO9 FDFT1 FEZ2 FGF13 FGFR1 FGFR1OP2 FGFR2 FHIP1A FHL2 FILIP1L FIP1L1 FKBP1A FKBP4 FLAD1 FLNA FLOT2 FLYWCH1 FMNL2 FMO1 FMO3 FN1 FNBP1 FNBP1L FNBP4 FNDC3B FOXK2 FOXN2 FOXN3 FRMD4A FRS2 FURIN FXR1 FYN FZD6 G3BP1 G3BP2 GABARAPL1 GALE GALK2 GAPVD1 GART GATA2 GATAD2A GCNT2 GCOM1 GCSAM GDPD5 GGACT GGCX GGT5 GGT7 GIMAP4 GIPC1 GIT2 GK GK5 GLB1 GLCCI1 GLIPR2 GLS GLT8D1 GLUL GMDS GMPR2 GNAI2 GNAS GNG2 GNLY GNPTAB GOLGA4 GOLGB1 GOLT1B GORAB GOSR1 GPALPP1 GPATCH2L GPBP1L1 GPCPD1 GPHN GPR160 GPS1 GPX3 GRAMD1A GRAMD2B GRB10 GRB7 GRHL1 GRK3 GSE1 GSK3B GSTM4 GSTZ1 GTF2A2 GTPBP1 GTPBP10 GUCD1 GUCY1A1 GUCY1B1 GUK1 GYG1 GYPC HACE1 HADH HAPLN3 HBS1L HDAC7 HDLBP HEBP2 HECTD1 HELLS HELZ HERC1 HERPUD2 HIKESHI HIPK3 HIRIP3 HIVEP1 HIVEP2 HLA-B HLA-DMA HLA-F HM13 HMCN1 HMGA1 HMGCS1 HMGN1 HNMT HNRNPA1 HNRNPA2B1 HNRNPA3 HNRNPAB HNRNPC HNRNPD HNRNPDL HNRNPH1 HP1BP3 HPS4 HSF4 HSP90AA1 HSP90AB1 HSPD1 HSPH1 HUS1 HUWE1 HYAL2 HYI ICE2 IDH3A IDS IFI16 IFI27L1 IFI44 IFI44L IFNAR2 IFRD2 IFT122 IFT43 IFT88 IL10RA IL16 IL18BP IL33R IL4R IL7R ILF2 ILF3 IMMP1L IMPA1 INPP4B INPP5K INTS12 IP6K2 IQCH IRF1 IRF6 IRF9 IRX5 ISCU IST1 ISYNA1 ITGA6 ITGB1 ITGB1BP1 ITGB6 ITPRID2 IVNS1ABP JADE1 JAG1 JAG2 JKAMP JMJD7 JPT2 KALRN KANSL2 KARS1 KCMF1 KCNJ15 KCNMA1 KCTD20 KCTD9 KDM3B KDM4C KDM6A KDM7A KIAA0040 KIAA0232 KIAA0319L KIAA1191 KIAA1217 KIF12 KIF13A KIF16B KIF2A KIFC1 KIFC3 KIN KITLG KLC1 KLF7 KLHDC10 KLHL18 KLHL24 KLHL28 KLHL5 KMT2E KMT5A KMT5B KPNA1 KRIT1 KRT15 KRT7 KRTCAP2 KTN1 KYAT3 L2HGDH L3HYPDH LAMA5 LAMB1 LAMP2 LAMTOR3 LARP1 LARP4 LAS1L LDB2 LDHA LDLR LDLRAD4 LEF1 LETMD1 LGALS1 LGALS3 LGALS8 LGMN LIFR LIMK2 LMNA LMO7 LRCH3 LRIF1 LRIG2 LRR1 LRRC28 LRRC51 LRRCC1 LRRFIP2 LRRK1 LSM12 LSM14A LSM14B LTA4H LTBP1 LTN1 LUC7L LUC7L2 LUC7L3 LY6E LYPD6B LYRM1 LZTS2 MACF1 MACROH2A1 MAGOHB MAK MAN1B1 MANBAL MANF MAP2 MAP2K3 MAP3K4 MAP3K8 MAP4 MAP4K4 MAP7D1 MAPK1IP1L MAPK9 MAPKAP1 MAPT MARCHF2 MARCHF7 MARF1 MARK2 MARK3 MATR3 MBD5 MBNL1 MBP MBTD1 MCAT MCCC1 MCCC2 MCEE MCF2L MCL1 MCM3 MCMBP MCOLN3 MDC1 MDH1 ME3 MEAK7 MECP2 MED15 MED6 MEF2A MEF2D METAP1 METTL1 MFF MFSD1 MFSD12 MIA2 MIA3 MICA MICOS10 MINDY3 MIOS MIS18BP1 MKNK1 MKRN1 MLPH MMP19 MMP24OS MMS19 MOB4 MOGS MOK MORF4L1 MOSMO MPHOSPH8 MPP1 MPPE1 MPV17 MR1 MRM2 MRPL3 MRPL37 MRPL38 MRPL55 MRPS15 MRPS17 MRPS27 MRPS6 MRRF MSL1 MTA1 MTDH MTERF3 MTERF4 MTFR1L MTHFD1L MTMR12 MTMR14 MTMR2 MTMR3 MTRF1 MTX2 MUTYH MX1 MXD4 MYB MYCBP2 MYL6 MYLIP MYO10 MYO18A N4BP2L2 NAA20 NAB1 NAB2 NABP1 NACA NADK NADSYN1 NAF1 NAMPT NAP1L1 NAP1L4 NASP NAT10 NAV2 NBAS NCALD NCK1 NCK2 NCOR1 NCOR2 NCS1 NDRG1 NDUFAF6 NDUFB2 NDUFS4 NDUFV1 NDUFV3 NECTIN4 NEK6 NELFA NELFE NETO2 NEU3 NF1 NFASC NFAT5 NFIA NFIB NFIC NFKBIE NFKBIZ NFXL1 NGLY1 NHERF1 NHSL1 NHSL3 NIN NIPA2 NIPAL2 NISCH NKTR NME2 NME4 NMRK1 NOAZFP NOC4L NOD1 NOD2 NONO NOP56 NOSTRIN NOTCH3 NPAT NPHP4 NPIPB5 NPM1 NPTN NR1H3 NR2C2AP NRDC NRIP1 NRP1 NSD2 NSFL1C NSMAF NSMCE2 NSMF NSRP1 NSUN2 NT5C2 NUB1 NUBP2 NUCLEOLIN NUDT9 NUP35 NUP50 NUP54 NUP58 NUP62 NUP98 NXPE3 OCRL ODF2 OFD1 OGFOD2 OGT OPA1 ORC3 ORC4 ORMDL1 OSBPL9 OXR1 PABPC4 PACRGL PACSIN2 PACSIN3 PALM2AKAP2 PAM PAN3 PAPOLA PARP6 PARVA PASK PAWR PAXIP1 PBRM1 PBX1 PBX3 PCBP2 PCBP4 PCED1B PCGF3 PCM1 PCMTD1 PCNP PCNX1 PCNX4 PDCD4 PDCD6 PDCD6IP PDE4DIP PDE7A PDE8A PDIA3 PDPR PDSS1 PEA15 PEX10 PEX16 PEX19 PEX5 PFDN2 PFDN5 PFKFB3 PGM3 PHACTR4 PHC2 PHF11 PHF12 PHF14 PHF20 PHF20L1 PHF21A PHF3 PHF8 PHOSPHO2 PHYKPL PICALM PID1 PIEZO1 PIGF PIK3C2A PIKFYVE PILRB PINX1 PIP5K1B PISD PITHD1 PITPNB PKM PKP4 PLA2G12A PLAGL1 PLAT PLCL1 PLD3 PLEKHS1 PLPP1 PLXNB3 PMAIP1 PMEPA1 PNISR PNO1 PNPLA2 PNPLA8 POFUT2 POGK POGZ POLA1 POLG POLR3H PON2 POSTN POU2F1 PPARG PPFIA1 PPFIBP2 PPHLN1 PPM1A PPM1K PPP1CA PPP1R12A PPP1R13B PPP1R2 PPP1R3E PPP2R2A PPP2R5A PPP2R5C PPP3CB PPP6R3 PPT2 PPWD1 PRDM2 PRELID3B PREPL PRKAA1 PRKAG2 PRKAR1A PRKCI PRKRA PRKRIP1 PRMT1 PROM1 PROSER1 PRPF39 PRPF40A PRPSAP2 PRRC2C PRRX1 PSMA1 PSMA2 PSMA4 PSMA6 PSME4 PSMG4 PSPH PTBP1 PTBP2 PTBP3 PTEN PTGER4 PTGES3 PTK2 PTMA PTP4A2 PTPMT1 PTPN12 PTPN2 PTPN4 PTPRC PTPRK PTRH2 PUF60 PUM1 PUM2 PWWP2A PWWP3A PXDN PXN PYM1 QKI QTRT2 R3HDM1 R3HDM4 RAB11FIP1 RAB1A RAB2A RAB30 RAB34 RAB40B RAB5A RAB5C RAB5IF RAB8B RABGAP1 RABGAP1L RABGEF1 RABGGTB RAC1 RAD1 RAD17 RAD23B RAD51D RAI14 RALGAPB RAN RANBP3 RANGAP1 RAP1B RAPGEF2 RAPGEF5 RARG RASA1 RBBP6 RBFOX2 RBIS RBKS RBM14 RBM14-RBM4 RBM15 RBM3 RBM39 RBM4 RBM47 RBM4B RBM6 RBMS1 RBMX RBPJ RBPMS RBSN RC3H2 RCAN1 RCC2 RCOR3 RDH13 REL RELA RELCH REPIN1 REPS1 RERE REV1 REXO2 RFC5 RFFL RGL2 RGS12 RGS2 RHBDD1 RHNO1 RHOC RHOH RHOQ RHOT1 RIC8B RIF1 RIMKLB RIPK2 RMDN1 RMDN2 RMP64 RNASEH2B RNASEK RNF111 RNF114 RNF121 RNF13 RNF14 RNF146 RNF185 RNF216 RNF217 RNF24 RNF38 RNF43 RNF7 RNH1 RNPS1 RO60 RPE RPL10 RPL15 RPL18A RPL23 RPL3 RPL37 RPL5 RPL7L1 RPLP0 RPN2 RPS18 RPS2 RPS24 RPS25 RPS3 RPS6KB1 RPS6KL1 RREB1 RSBN1 RSRC2 RSRP1 RTN3 RTN4 RWDD3 S100A13 SAE1 SAMD4B SAP30 SAR1A SARAF SAT1 SCAF11 SCAMP1 SCAPER SCFD1 SCHIP1 SCMH1 SCML1 SCOC SCP2 SCYL3 SDCBP SDHC SDR39U1 SEC11A SEC16A SEC22C SEC24B SEC24D SEC31A SEC61A1 SEC63 SELENOI SELENOK SELENOT SEMA3E SEMA4B SEMA4C SEMA6A SENP5 SENP6 SENP7 SEPTIN11 SEPTIN2 SEPTIN6 SEPTIN7 SERBP1 SERF2 SERGEF SERHL2 SERPINA1 SETD2 SETD5 SETD9 SETDB2 SETMAR SETX SF1 SFMBT1 SFSWAP SGCD SGK3 SGSM3 SH3PXD2A SH3TC1 SH3YL1 SHARPIN SHOC2 SIGIRR SIK1 SIK3 SIN3B SIPA1L1 SIX5 SKA2 SKP1 SLAIN2 SLAMF7 SLC20A2 SLC25A14 SLC25A16 SLC25A17 SLC25A29 SLC25A30 SLC25A32 SLC25A36 SLC25A40 SLC2A11 SLC33A1 SLC35B3 SLC37A3 SLC37A4 SLC38A1 SLC38A2 SLC38A6 SLC3A2 SLC41A2 SLC4A7 SLC50A1 SLC7A2 SLC7A6 SLC8B1 SLC9A7 SLFN11 SLFN12L SLU7 SMARCE1 SMC4 SMCHD1 SMG1 SMG7 SMIM14 SMIM7 SMPDL3A SMTN SMU1 SND1 SNRK SNRNP70 SNRPA1 SNRPN SNU13 SNX13 SNX16 SNX5 SORBS1 SORBS2 SP100 SP3 SPAG1 SPAG9 SPARC SPATA13 SPATA20 SPATA7 SPATS2 SPATS2L SPCS2 SPDYA SPG11 SPIN1 SPOPL SPP1 SPRING1 SPRY1 SRD5A1 SREBF2 SREK1 SREK1IP1 SRP68 SRPK2 SRRM1 SRRM2 SRRT SRSF11 SRSF2 SRSF4 SRSF7 SS18 SSB SSH1 SSR4 ST13 ST14 ST3GAL1 ST3GAL3 ST3GAL6 ST7L STAG1 STAG2 STAM STARD3NL STAU1 STAU2 STEAP1 STEAP3 STIM2 STING1 STK24 STK25 STK3 STK38L STK4 STK40 STOM STRN3 STX16 STX5 STXBP5 SUB1 SUCO SUGT1 SULF1 SUN1 SUN2 SYNCRIP SYNE2 SYNGR2 SYT7 SYTL2 SZRD1 TAB2 TAB3 TACC1 TAF11 TAF2 TAGLN2 TAMM41 TANC1 TANGO2 TANK TAOK3 TAPBP TAPT1 TASOR2 TASP1 TATDN1 TBC1D10A TBC1D10B TBC1D14 TBC1D15 TBC1D2B TBC1D32 TBC1D5 TBC1D8 TBCK TBL1X TBL1XR1 TBPL1 TBX2 TBX3 TCEAL8 TCEAL9 TCF12 TCF7 TCF7L2 TCOF1 TCP1 TCP11L2 TCTN1 TDP1 TENT2 TEP1 TERF2 TES TET2 TFDP1 TFPI TGFBR2 TGIF2-RAB5IF THADA THAP1 THNSL2 THOC5 THTPA THUMPD2 TIA1 TIAL1 TIAM2 TIMCC TIMM17B TIMM8B TIMP1 TINAGL1 TJP1 TJP2 TLE3 TLE4 TLK2 TM2D3 TMBIM4 TMBIM6 TMCO6 TMEM106B TMEM116 TMEM119 TMEM120B TMEM123 TMEM150A TMEM161B TMEM168 TMEM18 TMEM218 TMEM222 TMEM234 TMEM263 TMEM39A TMEM50B TMEM51 TMEM62 TMEM63A TMEM9 TMPO TMTC3 TMX2 TNC TNFRSF10B TNFRSF12A TNFSF10 TNIP1 TNK2 TNRC6B TNS1 TNXB TOP2B TOP3B TOP6BL TOR1AIP1 TOR1AIP2 TP53BP1 TP53BP2 TPD52L2 TPM1 TPM3 TPP2 TPRG1 TPT1 TRA2A TRA2B TRAPPC10 TRAPPC12 TRAPPC3 TRIM14 TRIM24 TRIM26 TRIM27 TRIM28 TRIM3 TRIP12 TRIP6 TRMO TRMT1 TRMT11 TRPC1 TRPC4AP TSC2 TSC22D1 TSC22D2 TSEN15 TSFM TSNAX TSPAN7 TSR1 TSSC4 TTC12 TTC17 TTC3 TTC39B TTLL5 TTLL7 TTYH1 TTYH3 TUBA1C TUBB3 TUBB4B TUFT1 TUG1 TUT7 TXNDC11 TXNDC16 TXNRD1 TYSND1 U2SURP UBA1 UBA5 UBAC2 UBAP2 UBE2B UBE2D2 UBE2D3 UBE2G1 UBE2G2 UBE2I UBE2Q2 UBE2S UBE2V1 UBE4B UBOX5 UBQLN4 UBR3 UBR5 UBXN4 UCHL3 UGP2 UHRF2 UIMC1 UPP1 UQCRB UROS USO1 USP10 USP12 USP15 USP21 USP25 USP3 USP34 USP53 USP54 USP9X USPL1 UVRAG VAV3 VCAN VCL VDR VEGFA VEZT VGLL4 VIPAS39 VMP1 VPS13B VPS26A VPS26B VPS29 VPS37A VPS37B VPS45 VRK2 VWDE WAC WARS1 WBP11 WDPCP WDR1 WDR26 WDR59 WDR6 WDR73 WDR77 WDR82 WDR89 WIPF1 WIPI1 WIZ WNK1 WRN WRNIP1 WSB1 WWP1 XBP1 XIAP XPA XPNPEP3 XPO1 XPO6 YAF2 YAP1 YBX1 YBX3 YEATS2 YIPF1 YPEL5 YTHDF2 YTHDF3 YWHAB YWHAE YWHAQ YWHAZ YY1AP1 ZBTB25 ZBTB35 ZBTB38 ZBTB40 ZBTB7B ZC2HC1A ZC3H11A ZC3H14 ZC3H8 ZC4H2 ZCCHC8 ZDHHC16 ZDHHC5 ZEB1 ZFAND1 ZFAND3 ZFAND5 ZFAND6 ZFAT ZFR ZFTA ZFX ZFYVE16 ZHX3 ZKSCAN8 ZMAT1 ZMIZ1 ZMIZ2 ZMYM2 ZMYM5 ZNF10 ZNF107 ZNF138 ZNF140 ZNF142 ZNF195 ZNF202 ZNF207 ZNF217 ZNF227 ZNF248 ZNF263 ZNF266 ZNF28 ZNF302 ZNF333 ZNF37A ZNF394 ZNF410 ZNF418 ZNF433 ZNF438 ZNF451 ZNF528 ZNF532 ZNF550 ZNF561 ZNF598 ZNF638 ZNF639 ZNF655 ZNF664 ZNF680 ZNF687 ZNF691 ZNF7 ZNF706 ZNF789 ZNF823 ZNF875 ZNF92 ZNG1A ZNG1B ZNG1E ZNRD2 ZNRF1 ZSCAN9 ZZZ3
Column: srep01689-s2.xls-S35e_SE_MATS-GeneID; srep01689-s2.xls-S35e_SE_MATS-geneSymbol
Caption: Supplementary InformationSupplementary Files

Paper: PMC3631769 (part 5 of 12)
